Paper: PMC9131252
Source: Rummagene, which extracts columns of genes from supplementary tables. Genes are given as human symbols even where the study used another organism, and not in the table's order.

Column: mmc1.doc-0-Target_Gene
Caption: Multimedia component 1
Genes (18): APC, APC2, CRKL, DDX21, ENO2, GAPDH, HBEGF, HOMER3, LIMK1, MSI1, NCAM1, NEFM, ROCK1, ROCK2, SFRP1, TUBB3, UFL1, USF2
